Source: Rummagene, which extracts columns of genes from supplementary tables. Genes are given as human symbols even where the study used another organism, and not in the table's order.

Genes (183): ACSL1 ADAMTS2 ADGRE2 ADNP2 AFF3 AGTRAP AJAP1 APOBEC3A APOL1 APOL2 ARRB2 C16orf89 C7 CA1 CALHM6 CAVIN3 CCDC85B CCL3 CCR1 CD300C CDC25B CEBPB CEBPD CEMIP CENPF CFAP91 CGNL1 CHMP4C CLDN8 CLEC4E CLGN CMIP CNTN1 COL19A1 CRIP3 CSF2 CXCL6 CXCR2 CXXC4 CYP27C1 DCBLD1 DCHS2 DRAXIN DUOXA1 ECEL1 EDN1 EVA1B FAM20C FCGR2A FCGR3A FCN3 FFAR2 FHL1 FPR2 FPR3 FRMD5 GAPT GAS1 GBP1 GBP5 GDF6 GLRA2 GLT1D1 GNAI1 GPR68 GPRASP1 GSDMC GZMB GZMH HAL HCAR2 HCAR3 HEPHL1 HMG20A HSD11B1 HSD3B2 HSPA12B IFI6 IFNG IL10 IL18RAP IL22 IL32 IL6 IL7R ITIH1 ITPRIPL2 KANK4 KCNH2 KCNJ15 KLF10 KRT23 KRTAP13-2 KYNU LCN8 LCP2 LILRA5 LILRB2 LOX MAMDC2 MAPK4 MEFV METTL27 MMP1 MMP14 MMP3 MNDA MT2A MYO1F NCF2 NEXMIF NPTX2 NRBF2 NRCAM NTRK3 OCA2 OSCAR P2RX2 P2RY6 PAK3 PCOLCE2 PDGFB PDPN PFKFB4 PI15 PIWIL1 PLAU PML PPP1R3C PRELP PRF1 PRSS23 PTAFR PTGER1 PXDN RAB31 RASGRP4 RGS13 RGS3 RIPK2 RIPOR3 RND3 RNF149 S100A3 S100A8 SEC22A SERPINA9 SERPINH1 SHC1 SHISA3 SLC13A2 SLC26A7 SLC43A2 SLC9A9 SNAP29 SOX18 SPHK1 SPI1 SPON2 TAP1 TARBP1 TBC1D1 TBX2 TENM2 TFB2M THNSL1 TIMM10 TMEM132A TMEM255A TMEM35A TNFAIP3 TNFAIP6 TRPM5 TWIST1 TWIST2 TYMP UCN2 VASN WARS1 XIRP1 ZNF180 ZNF525 ZNF587B
Column: main.nxml--Gene
Caption: were differentially expressed between remitters and nonremitters at a nominal P < .005 level (**Supplementary Table S5**)  All Differentially Expressed Genes at the Nominal Significance P < .005 LevelKRT23TMEM35DCHS2CLDN8IFI6APOBEC3APCOLCE2CXCL6P2RX2HEPHL1GZMBCCL3DCBLD1IL18RAPIL32RGS13C16orf89RASGRP4GLRA2NCF2PPP1R3CPTGER1AFF3SERPINA9ITPRIPL2SHC1MAATS1PRF1RIPK2C7VASNLILRB2OCA2GDF6HMG20AARRB2MMP1IFNGC21orf88CEBPBCSF2ZNF587BPIWIL1EVA1BSLC13A2HSD11B1SHISA3NTRK3S100A3NPTX2CMIPWBSCR27APOL1LILRA5TENM2TBC1D1KCNH2HSPA12BPFKFB4SOX18FCGR2AOSCARRP11-812E19.9MMP3ADNP2PDPNPTAFRPLAUMMP14HCAR2FFAR2SLC43A2GNAI1GBP5KRTAP13-2ZNF525CLGNWARSPXDNNRCAMTBX2CCR1GPRASP1TIMM10FCN3DRAXINRAB31IL7RFAM26FCA1PRELPRGS3GSDMCTYMPMYO1FEDN1MT2ACD300CCNTN1SLC9A9APOL2GLT1D1KIAA2022KANK4EMR2CHMP4CCXXC4PDGFBPRKCDBPHCAR3MEFVITIH1ZNF180ACSL1SERPINH1KCNJ15FPR2PMLCRIP3PAK3S100A8AGTRAPNRBF2LCN8LCP2CD97RNF149FAM20CIL6MAMDC2FRMD5PRSS23ADAMTS2CXCR2CGNL1SLC26A7MAPK4GPR68CCDC85BTFB2MFPR3IL10GZMHTWIST1KYNUP2RY6DUOXA1THNSL1GAS1AJAP1TARBP1ECEL1TRPM5TAP1XIRP1SPON2RND3PI15GBP1CDC25BCOL19A1UCN2KIAA1199FAM65CTNFAIP6SPI1IL22LOXCLEC4EHSD3B2HALGAPTSNAP29SEC22ASPHK1FCGR3ACENPFKLF10TWIST2CYP27C1TMEM132ACEBPDTNFAIP3TMEM255AFHL1MNDA

Paper: PMC7196933
